Paper: PMC11523078
Gene lists read by software from the paper's tables and supplementary files (Rummagene). Names were converted to human gene symbols, whatever the organism studied; row order is not kept.

Column: RA-014-D4RA04731A.nxml--Gene
Genes (7): COL1A1, VEGFA, YWHAZ, RUNX2, SPP1, ALPL, BGLAP
